Paper: PMC9138324
Source: Rummagene, which extracts columns of genes from supplementary tables. Genes are given as human symbols even where the study used another organism, and not in the table's order.

Column: biomedicines-10-01163.nxml--Protein_Name
Caption: inflammatory processes were analyzed in CM of thigh-derived SVF from healthy and lipedema subjects (**Table 1**)  Semi-quantitative expression of 29 proteins involved in endothelial function and inflammation analyzed in conditioned media of ctrl (n = 3) and lip (n = 3) SVF cellsIL-8TIMP-1TIMP-2IL-12p40IL-11IL-6MCP-1bFGFIL-13VEGF-DIGF-1MMP-1uPARIGF-2TLR3HGFPECAM-1MMP-9TGF-betaVEGF-AIFN-gammaIL-10TLR4TPOIL-4IL-1betaLeptinEGFTNF-alpha
Genes (17): TNF, EGF, IL13, IL10, TLR3, MMP9, CCL2, IL4, VEGFD, IL6, TPO, IFNG, TLR4, IL11, PECAM1, TIMP1, HGF
